Source: Rummagene, which extracts columns of genes from supplementary tables. Genes are given as human symbols even where the study used another organism, and not in the table's order.

Genes (45): APAF1, ATF4, BAX, BCL2, BDNF, BID, BRAF, CAMK2B, CREB1, CRK, DIABLO, FADD, FASLG, FOXO3, FRS2, GRB2, GSK3B, HRAS, HTRA2, IRAK1, IRS1, MAP2K1, MAP2K5, MAP3K3, MAPK7, MAPK8, NFKB1, NFKBIB, NGF, NGFR, NTF3, NTRK1, PDPK1, PLCG1, PRKCD, RIPK2, RPS6KA3, RPS6KA5, SHC1, SORT1, TNFRSF1A, TP53, TP73, TRAF6, XYLT2
Column: 41598_2019_Article_43345.nxml--QT
Caption: leads to the survival or death of the cells through neurotrophin or apoptosis signaling pathways5**2**  Amino acids and motifs interacted with the QT and ligandH-Bond EnergyP53Cdc42MSK1RSK2CRKFADDAPAF1CytCBax

Genes (6): APAF1, CRK, FADD, RPS6KA3, RPS6KA5, TP53
Column: 41598_2019_Article_43345.nxml--Unnamed_0

Paper: PMC6499818
